Paper: PMC13657238
Gene lists read by software from the paper's tables and supplementary files (Rummagene). Names were converted to human gene symbols, whatever the organism studied; row order is not kept.

Column: mmc5.xlsx-AHSV_genes-GeneSymbol
Genes (411): A2ML1 ABHD2 ABTB2 ACSL4 ADCY10 ADD3 ADGRD1 ADGRV1 ADNP2 AFF2 AGAP1 AGBL4 AK2 ANAPC1 ANGPT2 ANKFN1 ANKIB1 ANO3 ANXA2 APOH APP ARF3 ARHGAP6 ARHGEF28 ARMC9 ASAH2B ASIC2 ASS1 ASTN2 ATP9B ATR ATXN7 ATXN7L1 AXDND1 BCR BIRC6 BMP5 BRD8 BSN BTBD10 C1orf21 C3orf22 C6orf15 CABLES1 CACHD1 CACNB2 CACNB4 CADPS2 CAMK2G CAMTA1 CAPZB CATSPERE CCDC144A CCDC178 CCDC30 CCZ1B CDC42BPA CDH13 CDH18 CDH5 CDK13 CDKL3 CEL CELA3B CELSR1 CENPU CEPT1 CFAP70 CHAF1B CHD9 CHN2 CHSY1 CKAP5 CLCF1 CLIC5 CLMB CLOCK CMSS1 CNIH1 CNTLN CNTNAP3 COL18A1 COL22A1 COL23A1 COL4A1 COPS3 COX7A2L COX7B2 CPE CPVL CREB5 CTNNA1 CTNNA2 CTNND2 CUZD1 DAB2IP DCC DCN DCTN4 DCX DDX11 DDX4 DENND4C DISP1 DKK2 DMD DNAJC15 DNAJC17 DNMBP DOCK3 DOK5 DPP6 DUOX2 DUSP12 DYM EDEM3 EGLN3 ENO4 ENOSF1 ENPEP EPG5 EPHA6 ERC2 ERCC3 EXOC3 EXT1 EYA1 EZH1 F13A1 FANCI FARP1 FBXL17 FBXO15 FBXO47 FCGR2B FGD5 FGF12 FHIT FILIP1L FIP1L1 FLT3 FMO1 FRMD4B FRMD5 GABPB1 GIPC3 GLG1 GNA12 GOLGA6L7 GOLGA7 GOLGA8A GPC2 GPC3 GPD1L GPHN GPHRA GPR158 GRIA2 GRIK2 GRPEL1 GTF2H2C GTF2IRD2 GTF3C5 H2BC18 HDGFL3 HEATR4 HECW2 HELZ2 HIF1AN HLCS HNF4G HPGDS HS3ST3A1 HSPB8 HYDIN IFNGR1 IL1RAPL1 ISX KAT6A KAZN KBTBD7 KCND2 KCNN2 KCNT1 KCTD8 KIAA1143 KIAA1217 KIAA1328 KIR2DL4 KIR3DL1 KIRREL1 KLHL6 LARGE1 LGR5 LHFPL3 LILRA6 LIMCH1 LINGO2 LNX1 LOC107987462 LPO LRMDA LRP1B LRRC4C LRRC57 LRRFIP1 LSAMP LSS MAGI1 MAGI2 MAML2 MAP3K20 MAPK10 MAPK6 MAPT MAST4 MCPH1 MECOM METTL4 MID1 MN1 MRC2 MRPS9 MSH4 MYH10 MYO7A MYOF NALF1 NARS2 NCF1 NCOA1 NDST3 NEDD4 NEK11 NID2 NKAIN2 NOD1 NOS1 NPAS3 NPEPPS NRK NRXN3 NSF NTRK2 OPCML OSTF1 PARD6G PARG PCDH11X PDE4D PDS5B PGM1 PHKA1 PID1 PIEZO2 PIK3C2G PIN4 PITPNC1 PKD1 PKHD1 PLCG2 PLCH1 PLD5 POM121 PPARG PPID PPM1H PRIM2 PRRX2 PTGS1 PTPRD PTPRM PTPRN2 PTPRT PTPRU RAB31 RAB3C RABGAP1L RAD54B RANBP17 RAPGEF4 RASGEF1C RASSF1 RB1CC1 RBFOX3 RBM20 RCAN1 RCN1 RERE RFX3 RFX4 RGS7 RHOF RIC3 RNF169 RNF175 ROBO1 ROBO2 ROPN1 ROR2 RPS6KA2 RPS9 RYR3 SAMD4A SAP130 SASH1 SAXO4 SCAPER SCN8A SDAD1 SDCCAG8 SEM1 SEMA5A SENP6 SH3BGR SHISAL1 SHTN1 SIMC1 SIPA1L1 SKI SLC13A4 SLC16A9 SLC1A1 SLC29A1 SLC2A9 SLC35D4 SLC35F4 SLC38A9 SLC4A4 SLC7A2 SLC9A9 SLIT3 SMC6 SMCO4 SMG5 SMIM31 SNAP23 SORCS2 SOX6 SPAG16 SPATA13 SPATA16 SPATA4 SPATA6L SPECC1L SPIN1 SPTAN1 SRGAP2B SSH2 STK32B STX8 SYN3 SYT1 SYT7 TAB1 TAB2 TBXAS1 TENM3 THOC3 THSD7A TIMM21 TLN2 TMC2 TMEM120B TMEM87B TMOD1 TOPBP1 TPD52-MRPS28 TRANK1 TRAPPC10 TRAPPC9 TRPM3 TSPAN14 TTLL11 TTN TULP3 TYMS UBE2E3 UBE2L3 UGT1A1 UGT1A10 UGT1A4 UGT1A6 UGT1A7 UGT1A9 UNC5C UNC93A VOPP1 VWA3A WDFY2 WDR49 WDR70 WWOX XG XRCC4 YWHAE ZMIZ1 ZNF286A ZNF333 ZNF385D ZNF407 ZNF502 ZNF516 ZNF521 ZNF536 ZNF589 ZNF638 ZNF664-RFLNA ZNF701 ZNF709 ZSWIM5
